Paper: PMC12231271
Source: Rummagene, which extracts columns of genes from supplementary tables. Genes are given as human symbols even where the study used another organism, and not in the table's order.

Column: 12063_2023_Article_413.nxml-Table_6-Sub-challenges; 12063_2023_413_MOESM1_ESM.docx-4-Challenges
Genes (10): C12orf57, C3, C4A, C9, C6, C7, C5, C2, PLAC8, SUPT20H

Column: 12063_2023_Article_413.nxml-Table_7-Unnamed_0; 12063_2023_413_MOESM1_ESM.docx-5-Unnamed_0; 12063_2023_413_MOESM1_ESM.docx-6-Unnamed_0
Genes (8): C6, C2, C4A, PLAC8, C5, C7, C3, SUPT20H
